Source: Rummagene, which extracts columns of genes from supplementary tables. Genes are given as human symbols even where the study used another organism, and not in the table's order.

Genes (12): AQP4 CD44 CEACAM6 CLDN18 FMO2 GAP43 GFAP LYZ PDZRN3 RPTN SCD TBC1D8
Column: CG-23-195.nxml--Unnamed_1
Caption: **2**  List of top 15 differentially expressed genes ranked by the absolute value of the fold change for GSE101141RPTNGFAPCD44GAP43AQP4CLDN18LYZFMO2CEACAM6PDZRN3SCDTBC1D8MALAT1

Paper: PMC9878829
